Paper: PMC6120784
Source: Rummagene, which extracts columns of genes from supplementary tables. Genes are given as human symbols even where the study used another organism, and not in the table's order.

Column: mmc4.xlsx-Sheet1-Unnamed_2
Caption: Supplementary Table 4
Genes (52): ACP3 ALDH1A3 ALDH9A1 ARK2N ARL4C BICD2 BZW1 CLIP4 COBLL1 CPEB3 CUL4B CYP2E1 DDX3X DIMT1 ELL2 ELOVL5 EMP1 FRMD4B GID8 GRHL1 GRHL3 IER5 IKZF2 IL1RAP KPNA4 NECTIN4 NPR3 NT5C2 OGA OGFRL1 PAK6 PHLDA1 PLS3 PPP1CB PPP2R2C QKI RAB38 RNF141 SLC12A6 SLC16A6 SLC26A2 SLC7A1 SYNGR1 TEAD1 TGFA TRIB3 TRPS1 UBE2D1 UCHL5 WDR47 WNK1 ZFAND5
